Paper: PMC10613402
Gene lists read by software from the paper's tables and supplementary files (Rummagene). Names were converted to human gene symbols, whatever the organism studied; row order is not kept.

Column: sj-csv-2-onc-10.1177_11795549231203142.csv--Gene_Symbol
Caption: sj-csv-2-onc-10.1177_11795549231203142 – Supplemental material for Clinical Features and Outcomes of Primary Breast Diffuse Large B-Cell Lymphoma: A Matched-Pair Study  Click here for additional data file
Genes (257): BRCA2 WT1 EPAS1 EGLN1 ATR RUNX1 SMC3 XPO1 SMC1A GEN1 PHF6 MDM4 TNFRSF14 BAP1 U2AF2 MYCL MET FANCF NOTCH2 SUZ12 ERBB3 CXCR4 XRCC2 MAP2K4 VHL ARID1A POLD1 CARD11 CBL FUBP1 NFKBIA IGF1R MCL1 BRCA1 PRKAR1A AURKC BLM NOTCH1 AR SOX9 GRIN2A BCL2 KDR TMED1 FLCN HSP90AA1 FANCA STAG2 MAP2K2 NTRK3 JAK3 SMARCA4 KMT2D PPM1D SETBP1 ERBB2 MYCN SMARCB1 JAK1 CCND1 MED12 AKT2 TCF3 ID3 KDM6A CYLD BCORL1 KMT2C SMAD2 CBLB GREM1 GATA3 PMS2 PTPN11 FGF4 MPL ATM CRLF2 CD79B IDH1 KDM5C BRAF B2M CBLC RAD51 FLT3 H3C2 AURKB CTCF ARID2 IKZF3 CTNNA1 FAS MYD88 MAP2K1 NRAS ABL1 KMT2A MRE11 RNF43 AURKA ASXL1 AKT1 FH APC RB1 NTRK1 FANCE RAD50 PRDM1 NSD2 PMS1 CHEK2 FANCC HGF HNF1A TSC2 RAD21 HRAS GATA2 TERT ETV6 ARAF CIC ALK EED BRIP1 MSH6 TGFBR2 ZNF217 ZRSR2 BCL2L1 MTOR CUX1 AKT3 INHBA CDH1 GALNT12 PTEN FGFR2 EPHA3 STK11 SPOP SETD2 NSD1 CD79A STAT3 KAT6A DNM2 PLCG1 SDHB EGFR PAK3 EXO1 ATRX DAXX GNAQ CHEK1 EZH2 CSF1R BCOR AMER1 JAK2 H3-3A TNFAIP3 FGFR4 FGFR3 FLT4 GNAS KEAP1 FANCD2 MSH2 MEN1 SRC RIT1 MYC CDK12 EPHA5 RAF1 NF2 CSF3R AXIN1 CCND3 POLE NFE2L2 EP300 MAP3K14 RAC1 LRP1B IKZF1 NTRK2 FBXW7 BIRC3 PIK3R2 ABRAXAS1 CREBBP PIM1 MAPK1 MUTYH TP53 PIK3CA TSC1 KIT MAP3K1 PIK3R1 TRAF3 ROS1 MLH1 KMT2B ESR1 KRAS SMAD4 MDM2 DOT1L CALR ERBB4 PAX5 BCR CDC73 PPP2R1A MITF GATA1 RHEB FANCG IDH2 ARID1B PALB2 CDK6 PDGFRB BTK FGFR1 NF1 ERG AXIN2 TAL1 TSHR RET HOXB13 NOTCH3 NPM1 PTCH1 IRF4 PBRM1 IL7R PRKDC ACVR1B DICER1 TENT5C GNA11 SF3B1 CDKN2A DNMT3A CCNE1 DDR2 SMO CTNNB1 SUFU
